Paper: PMC3253282
Source: Rummagene, which extracts columns of genes from supplementary tables. Genes are given as human symbols even where the study used another organism, and not in the table's order.

Column: 296_2010_Article_1546.nxml--Gene_name
Caption: genes (IFI27 appeared 4 times) differentially regulated between cold pattern and heat pattern (Fig. **1**)  Differentially expressed genes in cold pattern versus heat pattern in patients with RALPAAT-THETACOL6A1ENST00000256367THC2318696SPECC1TLR4THC2312748LOC400509BF210146CABLES1APOA1CD614215IGHDSPP1WWOXPSCD4DNHD3C1QTNF6AW502318RBM21BX118285KLHL4RASD1HLA-DPA1TRPC3IGSF4HLA-DRB4CCL3L3IFI27
Genes (19): SPP1 TLR4 SPECC1 HLA-DRB4 WWOX CADM1 CCL3L3 RASD1 TUT1 TRPC3 APOA1 HLA-DPA1 KLHL4 COL6A1 IFI27 DNAH2 CYTH4 C1QTNF6 CABLES1
